Paper: PMC8110583 (part 2 of 7)
Source: Rummagene, which extracts columns of genes from supplementary tables. Genes are given as human symbols even where the study used another organism, and not in the table's order.

Column: 41467_2021_22648_MOESM4_ESM.xlsx-BCL2_GPiNvsA375-gene
Caption: in a human-induced pluripotent stem cell (iPSC)-derived neuronal cell line (glutamatergic patterned induced neurons [GPiNs]**2**)  Supplementary Data 2
Genes (428): ABCF1, ACAT1, ACTA1, ACTB, ACTBL2, ACTN1, ACTN4, ADIRF, AGR2, AGTPBP1, AHNAK, AKAP8, ALDOA, ALYREF, ANXA1, ANXA2, APC2, APPL1, ARF3, ARGLU1, ATAD3A, ATAD3B, ATP1A1, ATP5F1A, ATP5F1B, ATP5PB, ATP5PO, ATXN2, ATXN2L, BANF1, BASP1, BAX, BBC3, BCL2, BCLAF1, C11orf98, C1QBP, C1orf35, CALR, CAMKV, CAPRIN1, CAPZA1, CAPZB, CASC3, CCT2, CCT3, CCT4, CCT5, CCT6A, CCT8, CFL1, CGN, CGNL1, CKAP4, CLIC1, CLTC, COL11A1, CORO1B, CRIP2, CSPG4, CT45A6, CTNNA1, CTNND1, CTSD, DBN1, DCX, DDX1, DDX17, DDX21, DDX3X, DDX41, DDX5, DDX56, DDX6, DHX15, DHX30, DHX9, DPYSL2, DPYSL3, DYNLL1, EDIL3, EEF1A1, EEF1B2, EEF1D, EEF1G, EEF2, EFHD2, EIF2S1, EIF3I, EIF4A1, EIF4A3, EIF4G1, ELAVL1, ELAVL3, ELAVL4, EMD, ENO1, EPB41, EPB41L3, EPB41L5, EPRS1, EWSR1, FAM120A, FAM120C, FARP1, FASN, FAU, FKBP4, FLII, FLNA, FMR1, FTSJ3, FUBP1, FUBP3, FUS, FXR1, FXR2, G3BP1, G3BP2, GANAB, GAP43, GAPDH, GJA1, GNL3, GRN, GSTP1, H1-0, H1-10, H1-3, H1-5, H2AC20, H2BC21, H4C1, HADHA, HADHB, HDGF, HELZ, HMGA2, HMGB1, HNRNPA0, HNRNPA1, HNRNPA2B1, HNRNPA3, HNRNPC, HNRNPD, HNRNPDL, HNRNPF, HNRNPH1, HNRNPH3, HNRNPK, HNRNPL, HNRNPM, HNRNPR, HNRNPU, HNRNPUL1, HSD17B10, HSP90AA1, HSP90AB1, HSP90B1, HSPA1B, HSPA5, HSPA8, HSPA9, HSPB1, HSPD1, IDH2, IFI16, IGF2BP1, IGF2BP2, IGF2BP3, ILF2, ILF3, IMMT, IMPDH2, INA, JPT1, JUP, KHDRBS1, KHSRP, KPNA2, LARP1, LASP1, LDHB, LMNA, LRPPRC, LRRC59, LRRFIP2, LSM12, LUC7L2, LUZP1, LYAR, MAGEA4, MAP1B, MAP2, MAP6, MAPRE1, MARCKSL1, MATR3, MCRIP1, MCRIP2, MGP, MOV10, MPRIP, MRPL9, MTAP, MTDH, MYH10, MYH14, MYH9, MYL12B, MYL6, MYL6B, MYL9, MYO18A, MYO1C, MYO1D, NACC1, NAP1L1, NCBP1, NEFL, NEFM, NES, NKAP, NKAPD1, NOL12, NONO, NPM1, NUCLEOLIN, NUFIP2, P4HB, PA2G4, PABPC1, PABPC4, PABPN1, PAGE5, PAIP1, PARP1, PAWR, PCBP2, PDIA3, PDIA4, PDIA6, PDLIM7, PFN1, PGAM5, PGK1, PHB2, PHF6, PHGDH, PIP4K2C, PKM, PLCD3, POLDIP3, PPIA, PPM1G, PPP1R12A, PPP1R18, PPP1R9B, PRDX1, PRDX6, PRKCSH, PRP4K, PRPF19, PRPH, PRRC2A, PRRC2C, PRSS1, PTBP1, PUF60, PUM1, PURA, PYGB, RAB7A, RACK1, RAI14, RAN, RBM10, RBM14, RBM39, RBMS1, RBMX, RCC2, RP9, RPL10, RPL10A, RPL11, RPL12, RPL13, RPL13A, RPL14, RPL15, RPL17, RPL18, RPL18A, RPL19, RPL21, RPL22, RPL23, RPL23A, RPL24, RPL26, RPL27, RPL27A, RPL28, RPL3, RPL31, RPL32, RPL35, RPL35A, RPL36, RPL38, RPL4, RPL5, RPL6, RPL7, RPL7A, RPL8, RPL9, RPLP0, RPLP1, RPLP2, RPN2, RPS10, RPS11, RPS13, RPS14, RPS15, RPS15A, RPS16, RPS17, RPS18, RPS19, RPS2, RPS20, RPS23, RPS24, RPS25, RPS26, RPS27, RPS28, RPS3, RPS3A, RPS4X, RPS5, RPS6, RPS7, RPS8, RPS9, RPSA, RRBP1, RTCB, RTRAF, SEPTIN2, SERBP1, SERPINH1, SET, SF3B1, SF3B2, SF3B3, SFPQ, SLC25A6, SLX9, SNRPA, SON, SPECC1L, SPTAN1, SPTBN1, SRGAP1, SRP14, SRRM1, SRRM2, SRSF1, SRSF3, SRSF7, STAU1, STAU2, STIP1, STRAP, SVIL, SYNCRIP, TAF15, TAF2, TAGLN2, TBC1D10B, TCOF1, TFAM, TFG, TFRC, THRAP3, TKT, TLN1, TMOD3, TMPO, TNRC6B, TOP1, TPI1, TPM1, TPM4, TRA2B, TRIM21, TRIM28, TRPS1, TSLIG3A, TSR1, TUBA1A, TUBB, TUBB2B, TUBB3, TUBB4A, TUFM, UACA, UBA1, UBAP2L, UBTF, UPF1, USP10, VCP, WARS1, WDR11, XRCC6, YBX1, YBX3, YTHDF1, YTHDF2, YWHAE, YWHAZ, ZCCHC17, ZNF593

Column: 41467_2021_22648_MOESM4_ESM.xlsx-BCL2_GPiNvsG401-gene
Caption: in a human-induced pluripotent stem cell (iPSC)-derived neuronal cell line (glutamatergic patterned induced neurons [GPiNs]**2**)  Supplementary Data 2
Genes (408): ABCF1, ACAT1, ACTA1, ACTB, ACTBL2, ACTN1, ACTN4, ADIRF, AGTPBP1, AHNAK, AKAP8, ALDOA, ALYREF, ANXA2, APC2, APPL1, ARGLU1, ATAD3A, ATAD3B, ATP1A1, ATP5F1A, ATP5F1B, ATP5PB, ATP5PO, ATXN2, ATXN2L, BANF1, BASP1, BAX, BBC3, BCL2, BCLAF1, C11orf98, C1QBP, C1orf35, CALR, CAMKV, CAPRIN1, CAPZA1, CAPZB, CASC3, CCT2, CCT3, CCT4, CCT5, CCT6A, CCT8, CFL1, CGN, CGNL1, CKAP4, CLIC1, COL11A1, CORO1B, CRIP2, CRYAB, CT45A6, CTNNA1, CTNND1, CTSD, DBN1, DCX, DDX1, DDX17, DDX21, DDX3X, DDX5, DDX56, DDX6, DHX15, DHX30, DHX9, DPYSL2, DPYSL3, DYNLL1, EDIL3, EEF1A1, EEF1B2, EEF1D, EEF2, EFHD2, EIF2S1, EIF4A1, EIF4A3, EIF4G1, ELAVL1, ELAVL3, ELAVL4, ENO1, EPB41, EPB41L3, EPB41L5, EPRS1, EWSR1, FAM120A, FARP1, FASN, FAU, FKBP4, FLII, FLNA, FMR1, FTSJ3, FUBP1, FUBP3, FUS, FXR1, FXR2, G3BP1, G3BP2, GAP43, GAPDH, GJA1, GNL3, GRN, GSTP1, H1-0, H1-10, H1-3, H1-5, H2AC20, H2BC21, H4C1, HADHA, HADHB, HDGF, HELZ, HMGA2, HMGB1, HNRNPA0, HNRNPA1, HNRNPA2B1, HNRNPA3, HNRNPC, HNRNPD, HNRNPDL, HNRNPF, HNRNPH1, HNRNPH3, HNRNPK, HNRNPL, HNRNPM, HNRNPR, HNRNPU, HNRNPUL1, HSD17B10, HSP90AA1, HSP90AB1, HSP90B1, HSPA1B, HSPA5, HSPA8, HSPA9, HSPB1, HSPD1, IGF2BP1, IGF2BP2, IGF2BP3, ILF2, ILF3, IMPDH2, INA, JPT1, JUP, KHDRBS1, KHSRP, KPNA2, LARP1, LDHB, LIN28A, LMNA, LRPPRC, LRRC59, LRRFIP2, LSM12, LUC7L2, LUZP1, LYAR, MAGEA4, MAP1B, MAP2, MAP6, MARCKSL1, MATR3, MCRIP1, MCRIP2, MGP, MOV10, MPRIP, MRPL9, MTDH, MYH10, MYH14, MYH9, MYL12B, MYL6, MYL6B, MYL9, MYO18A, MYO1C, MYO1D, NACC1, NAP1L1, NCBP1, NEFL, NEFM, NES, NKAP, NKAPD1, NOL12, NONO, NPM1, NUCLEOLIN, NUFIP2, P4HB, PA2G4, PABPC1, PABPC4, PABPN1, PAIP1, PARP1, PAWR, PCBP2, PDIA3, PDIA6, PDLIM7, PFN1, PGAM5, PGK1, PHB2, PHF6, PHGDH, PKM, PLCD3, POLDIP3, PPIA, PPP1R12A, PPP1R18, PPP1R9B, PRDX1, PRKCSH, PRP4K, PRPF19, PRPH, PRRC2A, PRRC2C, PRSS1, PSPC1, PTBP1, PUF60, PURA, PYGB, RAB7A, RACK1, RAI14, RBM10, RBM14, RBM39, RBMS1, RBMX, RCC2, RP9, RPL10, RPL10A, RPL11, RPL12, RPL13, RPL13A, RPL14, RPL15, RPL17, RPL18, RPL18A, RPL19, RPL21, RPL22, RPL23, RPL23A, RPL24, RPL26, RPL27, RPL27A, RPL28, RPL3, RPL31, RPL32, RPL35, RPL35A, RPL36, RPL38, RPL4, RPL5, RPL6, RPL7, RPL7A, RPL8, RPL9, RPLP0, RPLP1, RPLP2, RPS10, RPS11, RPS13, RPS14, RPS15, RPS15A, RPS16, RPS17, RPS18, RPS19, RPS2, RPS20, RPS23, RPS24, RPS25, RPS26, RPS27, RPS28, RPS3, RPS3A, RPS4X, RPS5, RPS6, RPS7, RPS8, RPS9, RPSA, RRBP1, RTCB, RTRAF, SEPTIN2, SERBP1, SERPINH1, SET, SF3B1, SF3B2, SF3B3, SFPQ, SLC25A6, SLX9, SNRPA, SON, SORBS2, SPECC1L, SPTAN1, SPTBN1, SRGAP1, SRP14, SRRM1, SRRM2, SRRT, SRSF1, SRSF3, SRSF7, SRSF9, STAU1, STAU2, STIP1, STRAP, SVIL, SYNCRIP, TAF15, TAF2, TAGLN2, TBC1D10B, TCOF1, TFAM, TFG, TFRC, THRAP3, TJP1, TKT, TLN1, TMOD3, TMPO, TNRC6B, TOP1, TPM1, TPM4, TRA2B, TRIM21, TRIM28, TRPS1, TSLIG3A, TSR1, TUBA1A, TUBB, TUBB2B, TUBB3, TUBB4A, TUFM, UACA, UBA1, UBAP2L, UBTF, UPF1, USP10, VCP, WDR11, XRCC6, YBX1, YBX3, YTHDF1, YTHDF2, YWHAE, YWHAZ, ZCCHC17, ZNF593

Column: 41467_2021_22648_MOESM4_ESM.xlsx-BCL2_GPiNvsT47D-gene
Caption: in a human-induced pluripotent stem cell (iPSC)-derived neuronal cell line (glutamatergic patterned induced neurons [GPiNs]**2**)  Supplementary Data 2
Genes (427): ABCF1, ACAT1, ACTA1, ACTB, ACTBL2, ACTN1, ACTN4, ADIRF, AGR2, AGTPBP1, AHNAK, ALDOA, ALYREF, ANXA1, ANXA2, ANXA6, APC2, APPL1, ARF3, ARGLU1, ATAD3A, ATAD3B, ATP1A1, ATP5F1A, ATP5F1B, ATP5PB, ATP5PO, ATXN2, ATXN2L, BANF1, BASP1, BAX, BBC3, BCL2, BCLAF1, C11orf98, C1QBP, C1orf35, CALR, CAMKV, CAPRIN1, CAPZA1, CAPZB, CASC3, CCT2, CCT3, CCT4, CCT5, CCT6A, CCT8, CFL1, CGN, CGNL1, CKAP4, CLIC1, CLTC, COL11A1, CORO1B, CRIP2, CRYAB, CT45A6, CTNNA1, CTNND1, CTSD, DBN1, DCX, DDX1, DDX17, DDX21, DDX3X, DDX41, DDX5, DDX56, DDX6, DHX15, DHX30, DHX9, DPYSL2, DPYSL3, DYNLL1, EDIL3, EEF1A1, EEF1B2, EEF1D, EEF1G, EEF2, EFHD2, EIF2S1, EIF3I, EIF4A1, EIF4A3, EIF4G1, ELAVL1, ELAVL3, ELAVL4, EMD, ENO1, EPB41, EPB41L3, EPB41L5, EPRS1, EWSR1, FAM120A, FAM120C, FARP1, FASN, FAU, FKBP4, FLII, FLNA, FMR1, FTSJ3, FUBP1, FUBP3, FUS, FXR1, FXR2, G3BP1, G3BP2, GANAB, GAP43, GAPDH, GNL3, GRN, GSTP1, H1-0, H1-10, H1-3, H1-5, H2AC20, H2BC21, H4C1, HADHA, HADHB, HDGF, HELZ, HMGB1, HNRNPA0, HNRNPA1, HNRNPA2B1, HNRNPA3, HNRNPC, HNRNPD, HNRNPDL, HNRNPF, HNRNPH1, HNRNPH3, HNRNPK, HNRNPL, HNRNPM, HNRNPR, HNRNPU, HNRNPUL1, HSD17B10, HSP90AA1, HSP90AB1, HSP90B1, HSPA1B, HSPA5, HSPA8, HSPA9, HSPB1, HSPD1, IDH2, IGF2BP1, IGF2BP2, IGF2BP3, ILF2, ILF3, IMMT, IMPDH2, INA, JPT1, JUP, KHDRBS1, KHSRP, KPNA2, LARP1, LASP1, LDHB, LIN28A, LMNA, LRPPRC, LRRC59, LRRFIP2, LSM12, LUC7L2, LUZP1, LYAR, MAGEA4, MAP1B, MAP2, MAP6, MAPRE1, MARCKSL1, MATR3, MCRIP1, MCRIP2, MGP, MOV10, MPRIP, MRPL9, MTAP, MTDH, MYH10, MYH14, MYH9, MYL12B, MYL6, MYL6B, MYL9, MYO18A, MYO1C, MYO1D, NACC1, NAP1L1, NCBP1, NEFL, NEFM, NES, NHERF1, NKAP, NKAPD1, NOL12, NONO, NPM1, NUCLEOLIN, NUFIP2, P4HB, PA2G4, PABPC1, PABPC4, PABPN1, PAIP1, PAK2, PARP1, PAWR, PCBP2, PDIA3, PDIA4, PDIA6, PDLIM7, PFN1, PGAM5, PGK1, PHB2, PHF6, PHGDH, PIP4K2C, PKM, PLCD3, POLDIP3, PPIA, PPM1G, PPP1R12A, PPP1R18, PPP1R9B, PRDX1, PRDX6, PRKCSH, PRP4K, PRPF19, PRPH, PRRC2A, PRRC2C, PRSS1, PTBP1, PUF60, PUM1, PURA, PYGB, RAB7A, RACK1, RAI14, RAN, RBM10, RBM14, RBM39, RBMS1, RBMX, RCC2, RP9, RPL10, RPL10A, RPL11, RPL12, RPL13, RPL13A, RPL14, RPL15, RPL17, RPL18, RPL18A, RPL19, RPL21, RPL22, RPL23, RPL23A, RPL24, RPL26, RPL27, RPL27A, RPL28, RPL3, RPL31, RPL32, RPL35, RPL35A, RPL36, RPL38, RPL4, RPL5, RPL6, RPL7, RPL7A, RPL8, RPL9, RPLP0, RPLP1, RPLP2, RPN2, RPS10, RPS11, RPS13, RPS14, RPS15, RPS15A, RPS16, RPS17, RPS18, RPS19, RPS2, RPS20, RPS23, RPS24, RPS25, RPS26, RPS27, RPS28, RPS3, RPS3A, RPS4X, RPS5, RPS6, RPS7, RPS8, RPS9, RPSA, RRBP1, RTCB, RTRAF, SEPTIN2, SERBP1, SERPINH1, SET, SF3B1, SF3B2, SF3B3, SFPQ, SLC25A6, SLX9, SNRPA, SON, SPECC1L, SPTAN1, SPTBN1, SRGAP1, SRP14, SRRM1, SRRM2, SRRT, SRSF1, SRSF3, SRSF7, SRSF9, STAU1, STAU2, STIP1, STRAP, SYNCRIP, TAF15, TAF2, TAGLN2, TBC1D10B, TCOF1, TFAM, TFG, TFRC, THRAP3, TKT, TLN1, TMOD3, TMPO, TNRC6B, TOP1, TPI1, TPM1, TRA2B, TRIM21, TRIM28, TRPS1, TSLIG3A, TSR1, TUBA1A, TUBB, TUBB2B, TUBB3, TUBB4A, TUFM, UACA, UBA1, UBAP2L, UBTF, UPF1, USP10, VCP, WARS1, WDR11, XRCC6, YBX1, YBX3, YTHDF1, YTHDF2, YWHAE, YWHAZ, ZCCHC17, ZNF593

Column: 41467_2021_22648_MOESM4_ESM.xlsx-BCL2_T47DvsA375-gene
Caption: in a human-induced pluripotent stem cell (iPSC)-derived neuronal cell line (glutamatergic patterned induced neurons [GPiNs]**2**)  Supplementary Data 2
Genes (432): ABCF1, ACAT1, ACTA1, ACTB, ACTBL2, ACTN1, ACTN4, ADIRF, AGR2, AGTPBP1, AHNAK, AKAP8, ALDOA, ALYREF, ANXA1, ANXA2, ANXA6, APC2, APPL1, ARF3, ARGLU1, ATAD3A, ATAD3B, ATP1A1, ATP5F1A, ATP5F1B, ATP5PB, ATP5PO, ATXN2, ATXN2L, BANF1, BASP1, BAX, BBC3, BCL2, BCLAF1, C11orf98, C1QBP, C1orf35, CALR, CAMKV, CAPRIN1, CAPZA1, CAPZB, CASC3, CCT2, CCT3, CCT4, CCT5, CCT6A, CCT8, CFL1, CGN, CGNL1, CKAP4, CLIC1, CLTC, COL11A1, CORO1B, CRIP2, CRYAB, CSPG4, CT45A6, CTNNA1, CTNND1, CTSD, DBN1, DCX, DDX1, DDX17, DDX21, DDX3X, DDX41, DDX5, DDX6, DHX15, DHX30, DHX9, DPYSL2, DYNLL1, EDIL3, EEF1A1, EEF1B2, EEF1D, EEF1G, EEF2, EFHD2, EIF2S1, EIF3I, EIF4A1, EIF4A3, EIF4G1, ELAVL1, ELAVL3, ELAVL4, EMD, ENO1, EPB41, EPB41L3, EPB41L5, EPRS1, EWSR1, FAM120A, FAM120C, FARP1, FASN, FAU, FKBP4, FLII, FLNA, FMR1, FTSJ3, FUBP1, FUBP3, FUS, FXR1, FXR2, G3BP1, G3BP2, GANAB, GAP43, GAPDH, GJA1, GNL3, GRN, GSTP1, H1-0, H1-10, H1-3, H1-5, H2AC20, H2BC21, H4C1, HADHA, HADHB, HDGF, HELZ, HMGA2, HMGB1, HNRNPA0, HNRNPA1, HNRNPA2B1, HNRNPA3, HNRNPC, HNRNPD, HNRNPDL, HNRNPF, HNRNPH1, HNRNPH3, HNRNPK, HNRNPL, HNRNPM, HNRNPR, HNRNPU, HNRNPUL1, HSD17B10, HSP90AA1, HSP90AB1, HSP90B1, HSPA1B, HSPA5, HSPA8, HSPA9, HSPB1, HSPD1, IDH2, IFI16, IGF2BP1, IGF2BP2, IGF2BP3, ILF2, ILF3, IMMT, IMPDH2, INA, JPT1, JUP, KHDRBS1, KHSRP, KPNA2, LARP1, LASP1, LDHB, LIN28A, LMNA, LRPPRC, LRRC59, LRRFIP2, LSM12, LUC7L2, LUZP1, LYAR, MAGEA4, MAP1B, MAP2, MAP6, MAPRE1, MARCKSL1, MATR3, MCRIP1, MCRIP2, MGP, MOV10, MPRIP, MRPL9, MTAP, MTDH, MYH10, MYH14, MYH9, MYL12B, MYL6, MYL6B, MYL9, MYO18A, MYO1C, MYO1D, NACC1, NAP1L1, NCBP1, NEFL, NEFM, NES, NHERF1, NKAP, NKAPD1, NOL12, NONO, NPM1, NUCLEOLIN, NUFIP2, P4HB, PA2G4, PABPC1, PABPC4, PABPN1, PAGE5, PAIP1, PAK2, PARP1, PAWR, PCBP2, PDIA3, PDIA4, PDIA6, PDLIM7, PFN1, PGAM5, PGK1, PHB2, PHF6, PHGDH, PIP4K2C, PKM, PLCD3, POLDIP3, PPIA, PPM1G, PPP1R12A, PPP1R18, PPP1R9B, PRDX1, PRDX6, PRKCSH, PRP4K, PRPF19, PRPH, PRRC2A, PRRC2C, PRSS1, PTBP1, PUF60, PUM1, PURA, PYGB, RAB7A, RACK1, RAI14, RAN, RBM10, RBM14, RBM39, RBMS1, RBMX, RCC2, RP9, RPL10, RPL10A, RPL11, RPL12, RPL13, RPL13A, RPL14, RPL15, RPL17, RPL18, RPL18A, RPL19, RPL21, RPL22, RPL23, RPL23A, RPL24, RPL26, RPL27, RPL27A, RPL28, RPL3, RPL31, RPL32, RPL35, RPL35A, RPL36, RPL38, RPL4, RPL5, RPL6, RPL7, RPL7A, RPL8, RPL9, RPLP0, RPLP1, RPLP2, RPN2, RPS10, RPS11, RPS13, RPS14, RPS15, RPS15A, RPS16, RPS17, RPS18, RPS19, RPS2, RPS20, RPS23, RPS24, RPS25, RPS26, RPS27, RPS28, RPS3, RPS3A, RPS4X, RPS5, RPS6, RPS7, RPS8, RPS9, RPSA, RRBP1, RTCB, RTRAF, SEPTIN2, SERBP1, SERPINH1, SET, SF3B1, SF3B2, SF3B3, SFPQ, SLC25A6, SLX9, SNRPA, SON, SPECC1L, SPTAN1, SPTBN1, SRGAP1, SRP14, SRRM1, SRRM2, SRRT, SRSF1, SRSF3, SRSF7, SRSF9, STAU1, STAU2, STIP1, STRAP, SVIL, SYNCRIP, TAF15, TAF2, TAGLN2, TCOF1, TFAM, TFG, TFRC, THRAP3, TKT, TLN1, TMOD3, TMPO, TNRC6B, TOP1, TPI1, TPM1, TPM4, TRA2B, TRIM21, TRIM28, TRPS1, TSLIG3A, TSR1, TUBA1A, TUBB, TUBB2B, TUBB3, TUBB4A, TUFM, UACA, UBA1, UBAP2L, UBTF, UPF1, USP10, VCP, WARS1, WDR11, XRCC6, YBX1, YBX3, YTHDF1, YTHDF2, YWHAE, YWHAZ, ZCCHC17, ZNF593

Column: 41467_2021_22648_MOESM4_ESM.xlsx-MDM2vsIgG_A375-gene
Caption: in a human-induced pluripotent stem cell (iPSC)-derived neuronal cell line (glutamatergic patterned induced neurons [GPiNs]**2**)  Supplementary Data 2
Genes (456): AARS1, ABCF1, ACAT1, ACTA1, ACTB, ACTBL2, ACTN4, AGR2, AHCY, AHNAK, ALDH18A1, ALDOA, ALYREF, ANXA1, ANXA2, APRT, ARF3, ARGLU1, ARHGDIA, ATAD3A, ATAD3B, ATIC, ATP1A2, ATP5F1A, ATP5F1B, ATP5F1C, ATP5PB, ATP5PO, ATXN2L, BASP1, BCLAF1, C1orf35, CALR, CAPRIN1, CAPZA1, CAPZA2, CAPZB, CAVIN1, CCT2, CCT3, CCT4, CCT5, CCT6A, CCT8, CDV3, CFL1, CGNL1, CHD2, CIRBP, CKAP4, CKB, CLTC, COL11A1, CORO1B, CRIP2, CRMP1, CRYAB, CSE1L, CSPG4, CT45A6, CTSD, DAZAP1, DBN1, DDX1, DDX17, DDX21, DDX3X, DDX41, DDX5, DDX56, DDX6, DECR1, DHX15, DHX30, DHX9, DPYSL2, DPYSL3, ECH1, EEF1A1, EEF1A2, EEF1D, EEF1G, EEF2, EFHD2, EIF2S1, EIF2S2, EIF2S3, EIF4A1, EIF4G1, EIF5A, EIF6, ELAVL1, ENO1, EPB41, EPB41L3, EPB41L5, EPRS1, ERH, ETFA, EWSR1, FAM120A, FAM133A, FARP1, FASN, FAU, FKBP4, FLII, FLNA, FMR1, FRG1, FTSJ3, FUBP1, FUBP3, FUS, FXR1, FXR2, G3BP1, G3BP2, GANAB, GAP43, GAPDH, GDI1, GJA1, GLB1, GLUD1, GNL3, GRN, GSTP1, H1-0, H1-10, H1-3, H1-5, H2AC20, H2AZ2, H2BC21, H3-3A, H4C1, HADHA, HADHB, HDGF, HMGA1, HMGA2, HMGB1, HNRNPA0, HNRNPA1, HNRNPA2B1, HNRNPA3, HNRNPC, HNRNPD, HNRNPDL, HNRNPH1, HNRNPH3, HNRNPK, HNRNPL, HNRNPM, HNRNPU, HNRNPUL1, HNRNPUL2, HSD17B10, HSP90AA1, HSP90AB1, HSP90B1, HSPA1B, HSPA4, HSPA5, HSPA8, HSPA9, HSPB1, HSPD1, IDH1, IDH2, IGF2BP1, IGF2BP2, IGF2BP3, IGFBP5, ILF2, ILF3, IMMT, IMPDH2, INA, JPT1, KHDRBS1, KHSRP, KPNB1, KTN1, LARP1, LDHA, LDHB, LLPH, LMNA, LMNB1, LRRC59, LRRFIP2, LUC7L, LUC7L2, LUC7L3, LUZP1, MACROH2A1, MAGED2, MAP1B, MAP2, MAP4, MAP6, MAP7, MARCKS, MATR3, MDH2, MDM2, MGP, MOV10, MPRIP, MTHFD1, MTPN, MVP, MYH10, MYH14, MYH9, MYL12B, MYL6, MYL6B, MYO18A, MYO1C, MYO1D, NAP1L1, NASP, NAT10, NCBP1, NEFL, NEFM, NES, NHERF1, NKAP, NKAPD1, NME2, NOL12, NONO, NOP16, NPM1, NUCLEOLIN, NUFIP2, P4HB, PA2G4, PABPC1, PABPC4, PAK2, PARK7, PARP1, PAWR, PCBP1, PCBP2, PDHB, PDIA3, PDIA4, PDIA6, PFKP, PFN1, PFN2, PGAM5, PGK1, PHB1, PHB2, PHF6, PHGDH, PHLDB1, PKM, PLCB2, PLCD3, POLDIP3, PPA1, PPIA, PPP1CA, PPP1R12A, PRDX1, PRDX2, PRKCSH, PRP4K, PRPH, PRRC2A, PRRC2C, PRSS1, PSMC5, PSMC6, PSPC1, PTBP1, PUF60, PYGB, RAB1B, RACK1, RAD23B, RAI14, RAN, RBBP6, RBM14, RBM39, RBMX, RP9, RPL10, RPL10A, RPL11, RPL12, RPL13, RPL14, RPL15, RPL17, RPL18, RPL18A, RPL19, RPL21, RPL22, RPL22L1, RPL23, RPL23A, RPL24, RPL26, RPL27, RPL27A, RPL28, RPL3, RPL31, RPL34, RPL35, RPL36, RPL38, RPL4, RPL5, RPL6, RPL7, RPL7A, RPL8, RPL9, RPLP0, RPLP2, RPN2, RPS10, RPS11, RPS13, RPS14, RPS15, RPS15A, RPS16, RPS17, RPS18, RPS19, RPS2, RPS20, RPS23, RPS24, RPS25, RPS26, RPS27, RPS28, RPS3, RPS3A, RPS4X, RPS5, RPS6, RPS7, RPS8, RPS9, RPSA, RRBP1, RTCB, RTN4, RUVBL1, S100A6, SAFB, SATB1, SEPTIN7, SERBP1, SERPINH1, SET, SF3B3, SFPQ, SLC25A3, SLC25A6, SLIRP, SLX9, SNCG, SON, SPECC1L, SPTAN1, SPTBN1, SQOR, SRP14, SRRM1, SRRM2, SRSF1, SRSF11, SRSF3, SRSF7, SRSF9, SSH1, SSRP1, STIP1, SUPT16H, SVIL, SYNCRIP, SYNM, TAF15, TAF2, TAGLN2, TBCA, TCOF1, TCP1, TFG, TFRC, THRAP3, TJP1, TKT, TMOD3, TMPO, TMSB10, TMSB4X, TOP1, TOP2A, TOP2B, TPI1, TPM1, TPM4, TRIM21, TRIM28, TRPS1, TSLIG3A, TSR1, TUBA1A, TUBA1C, TUBB, TUBB2B, TUBB3, TUBB4A, TUBB4B, TUFM, UACA, UBA1, UBA52, UBAP2L, UBE2NL, UBTF, UCHL1, UPF1, UQCRC2, VCL, VCP, WBP11, XRCC5, XRCC6, YBX1, YBX3, YTHDF2, YWHAB, YWHAE, YWHAH, YWHAQ, YWHAZ, ZCCHC17, ZNF593

Column: 41467_2021_22648_MOESM4_ESM.xlsx-MDM2vsIgG_G401-gene
Caption: in a human-induced pluripotent stem cell (iPSC)-derived neuronal cell line (glutamatergic patterned induced neurons [GPiNs]**2**)  Supplementary Data 2
Genes (462): AARS1, ABCF1, ACAT1, ACTA1, ACTB, ACTBL2, ACTN4, AHCY, AHNAK, ALDH18A1, ALDOA, ALYREF, ANXA1, ANXA2, APEX1, APRT, ARF3, ARGLU1, ARHGDIA, ARID3B, ATAD3A, ATAD3B, ATIC, ATP1A2, ATP5F1A, ATP5F1B, ATP5F1C, ATP5PB, ATP5PO, ATXN2L, BASP1, BCLAF1, C1orf35, CALR, CAPRIN1, CAPZA1, CAPZA2, CAPZB, CAVIN1, CCT2, CCT3, CCT4, CCT5, CCT6A, CCT7, CCT8, CDV3, CFL1, CGNL1, CHD2, CIRBP, CKAP4, CKB, CLTC, COL11A1, CORO1B, CRIP2, CRMP1, CRYAB, CSE1L, CSPG4, CTSD, DARS1, DAZAP1, DBN1, DCX, DDX1, DDX17, DDX21, DDX3X, DDX41, DDX5, DDX56, DDX6, DECR1, DHX15, DHX30, DHX9, DPYSL2, DPYSL3, ECH1, EEF1A1, EEF1A2, EEF1D, EEF1G, EEF2, EFHD1, EFHD2, EIF2S1, EIF2S2, EIF2S3, EIF4A1, EIF4G1, EIF5A, EIF6, ELAVL1, ENO1, EPB41, EPB41L3, EPB41L5, EPRS1, ERH, ETFA, EWSR1, FAM120A, FAM133A, FARP1, FASN, FAU, FKBP4, FLII, FLNA, FMR1, FRG1, FTSJ3, FUBP1, FUBP3, FUS, FXR1, FXR2, G3BP1, G3BP2, GANAB, GAP43, GAPDH, GDI1, GJA1, GLUD1, GMPS, GNL3, GRN, GSTP1, H1-0, H1-10, H1-3, H1-5, H2AC20, H2AZ2, H2BC21, H3-3A, H4C1, HADHA, HADHB, HDGF, HEXB, HMGA1, HMGA2, HMGB1, HNRNPA0, HNRNPA1, HNRNPA2B1, HNRNPA3, HNRNPC, HNRNPD, HNRNPDL, HNRNPH1, HNRNPH3, HNRNPK, HNRNPL, HNRNPM, HNRNPU, HNRNPUL1, HSD17B10, HSP90AA1, HSP90AB1, HSP90B1, HSPA12A, HSPA1B, HSPA4, HSPA5, HSPA8, HSPA9, HSPB1, HSPD1, IDH1, IDH2, IGF2BP1, IGF2BP2, IGF2BP3, IGFBP5, ILF2, ILF3, IMMT, IMPDH2, INA, JPT1, KHDRBS1, KHSRP, KPNB1, KTN1, LARP1, LASP1, LDHA, LDHB, LLPH, LMNA, LMNB1, LRRC59, LRRFIP2, LUC7L, LUC7L2, LUC7L3, LUZP1, MACROH2A1, MAP1B, MAP2, MAP4, MAP6, MAP7, MARCKS, MATR3, MDH2, MDM2, MGP, MOV10, MPRIP, MTHFD1, MTPN, MVP, MYH10, MYH14, MYH9, MYL12B, MYL6, MYL6B, MYO18A, MYO1C, MYO1D, NAP1L1, NAP1L4, NASP, NAT10, NCBP1, NEFL, NEFM, NES, NHERF1, NKAP, NKAPD1, NME2, NOL12, NONO, NOP16, NPM1, NUCLEOLIN, NUFIP2, P4HB, PA2G4, PABPC1, PABPC4, PAK2, PARK7, PARP1, PAWR, PCBP1, PCBP2, PDHB, PDIA3, PDIA4, PDIA6, PFN1, PFN2, PGAM5, PGK1, PHB1, PHB2, PHF6, PHGDH, PHLDB1, PKM, PLCB2, PLCD3, PLIN3, POLDIP3, PPA1, PPIA, PPP1CA, PPP1R12A, PRDX1, PRDX2, PRKCSH, PRP4K, PRPF19, PRPH, PRRC2A, PRRC2C, PRSS1, PSMC5, PSMC6, PSPC1, PTBP1, RAB14, RAB1B, RACK1, RAD23B, RAI14, RAN, RBBP6, RBM14, RBM39, RBMX, RP9, RPL10, RPL10A, RPL11, RPL12, RPL13, RPL14, RPL15, RPL17, RPL18, RPL18A, RPL19, RPL21, RPL22, RPL22L1, RPL23, RPL23A, RPL24, RPL26, RPL27, RPL27A, RPL28, RPL3, RPL31, RPL34, RPL35, RPL36, RPL38, RPL4, RPL5, RPL6, RPL7, RPL7A, RPL8, RPL9, RPLP0, RPLP2, RPN2, RPS10, RPS11, RPS13, RPS14, RPS15, RPS15A, RPS16, RPS17, RPS18, RPS19, RPS2, RPS20, RPS23, RPS24, RPS25, RPS26, RPS27, RPS28, RPS3, RPS3A, RPS4X, RPS5, RPS6, RPS7, RPS8, RPS9, RPSA, RRBP1, RTCB, RTN4, S100A6, SAFB, SATB1, SEPTIN7, SERBP1, SERPINH1, SET, SF3B3, SFPQ, SLC25A3, SLC25A6, SLIRP, SLX9, SNCA, SNCG, SON, SPECC1L, SPTAN1, SPTBN1, SQOR, SRP14, SRRM1, SRRM2, SRSF1, SRSF11, SRSF3, SRSF7, SRSF9, SSH1, STIP1, SUPT16H, SVIL, SYNCRIP, SYNM, TAF15, TAF2, TAGLN2, TBCA, TCOF1, TCP1, TFG, TFRC, THRAP3, TJP1, TMOD3, TMPO, TMSB10, TMSB4X, TOP1, TOP2A, TOP2B, TPI1, TPM1, TPM4, TRIM21, TRIM28, TRPS1, TSLIG3A, TSR1, TUBA1A, TUBA1C, TUBA4B, TUBB, TUBB2B, TUBB3, TUBB4A, TUBB4B, TUFM, UACA, UBA1, UBA52, UBAP2L, UBE2NL, UBTF, UCHL1, UPF1, UQCRC1, UQCRC2, VCL, VCP, WBP11, XRCC5, XRCC6, YBX1, YBX3, YTHDF2, YWHAB, YWHAE, YWHAH, YWHAQ, YWHAZ, ZCCHC17, ZNF593

Column: 41467_2021_22648_MOESM4_ESM.xlsx-MDM2vsIgG_GPiN-gene
Caption: in a human-induced pluripotent stem cell (iPSC)-derived neuronal cell line (glutamatergic patterned induced neurons [GPiNs]**2**)  Supplementary Data 2
Genes (406): ACAT1, ACTA1, ACTB, ACTBL2, ADIRF, AHNAK, ALDH18A1, ALDOA, ALYREF, ANXA1, ANXA2, ARF3, ARGLU1, ARHGDIA, ATAD3A, ATAD3B, ATIC, ATP1A2, ATP5F1A, ATP5F1B, ATP5F1C, ATP5PB, ATP5PO, ATXN2L, BASP1, BCLAF1, C1orf35, CALR, CAPRIN1, CAPZA1, CAPZB, CCT2, CCT3, CCT4, CCT5, CCT6A, CCT8, CENPV, CFL1, CGNL1, CHD2, CIRBP, CKAP4, CKB, CLTC, COL11A1, CRIP2, CRMP1, CRYAB, CSE1L, CT45A6, CTSD, DBN1, DCX, DDX17, DDX3X, DDX41, DDX5, DDX56, DDX6, DECR1, DHX15, DHX30, DHX9, DPYSL2, DPYSL3, ECH1, EEF1A1, EEF1A2, EEF1D, EEF2, EFHD2, EIF2S1, EIF2S3, EIF4A1, EIF5A, EIF6, ELAVL1, ENO1, EPB41, EPB41L3, EPB41L5, EPRS1, ERH, ETFA, EWSR1, FAM133A, FARP1, FASN, FAU, FKBP4, FLII, FLNA, FRG1, FTSJ3, FUBP3, FUS, FXR1, G3BP1, G3BP2, GAP43, GAPDH, GDI1, GNL3, GSTP1, H1-0, H1-10, H1-3, H1-5, H2AC20, H2AZ2, H2BC21, H3-3A, H4C1, HADHA, HMGA2, HMGB1, HNRNPA0, HNRNPA1, HNRNPA2B1, HNRNPA3, HNRNPC, HNRNPD, HNRNPDL, HNRNPH1, HNRNPH3, HNRNPK, HNRNPL, HNRNPM, HNRNPU, HNRNPUL1, HSD17B10, HSP90AA1, HSP90AB1, HSP90B1, HSPA12A, HSPA1B, HSPA4, HSPA5, HSPA8, HSPA9, HSPB1, HSPD1, HYOU1, IDH1, IDH2, IGF2BP1, IGF2BP2, IGF2BP3, IGFBP5, ILF3, IMMT, IMPDH2, INA, JPT1, KHDRBS1, KHSRP, KPNB1, LARP1, LASP1, LDHA, LDHB, LLPH, LMNA, LMNB1, LRRFIP2, LUC7L, LUC7L2, LUZP1, MACROH2A1, MAGED2, MAP1B, MAP2, MAP4, MAP6, MAP7, MARCKS, MARK1, MATR3, MDH2, MGP, MPRIP, MTPN, MYH10, MYH9, MYL12B, MYL6, MYO18A, MYO1C, MYO1D, NAP1L1, NAP1L4, NASP, NAT10, NEFL, NEFM, NES, NKAP, NME2, NOL12, NONO, NOP16, NPM1, NUCLEOLIN, NUFIP2, P4HB, PA2G4, PABPC1, PABPC4, PAK2, PARK7, PARP1, PAWR, PCBP1, PDIA3, PDIA4, PFN1, PFN2, PGAM5, PGK1, PHB1, PHB2, PHF6, PHLDB1, PKM, PLCB2, PLCD3, PLIN3, POLDIP3, PPIA, PPP1R12A, PRDX1, PRDX2, PRKCSH, PRP4K, PRPH, PRRC2A, PRSS1, PSMC5, PSPC1, PTBP1, PUF60, PYGB, RAB14, RAB1B, RACK1, RAD23B, RAI14, RAN, RBBP6, RBM14, RBM39, RBMX, RP9, RPL10, RPL10A, RPL11, RPL12, RPL13, RPL15, RPL17, RPL18, RPL18A, RPL19, RPL21, RPL22, RPL22L1, RPL23, RPL23A, RPL24, RPL26, RPL27, RPL27A, RPL28, RPL3, RPL31, RPL34, RPL35, RPL36, RPL38, RPL4, RPL5, RPL6, RPL7, RPL7A, RPL8, RPL9, RPLP2, RPN2, RPS10, RPS11, RPS13, RPS14, RPS15, RPS15A, RPS16, RPS17, RPS18, RPS19, RPS2, RPS20, RPS23, RPS24, RPS25, RPS26, RPS27, RPS28, RPS3, RPS3A, RPS4X, RPS5, RPS6, RPS7, RPS8, RPS9, RPSA, RTCB, RTN4, S100A6, SAFB, SEPTIN7, SERBP1, SERPINH1, SET, SF3B3, SFPQ, SLC25A3, SLC25A6, SLIRP, SLX9, SNCG, SON, SPECC1L, SPTAN1, SPTBN1, SQOR, SRP14, SRRM1, SRRM2, SRSF1, SRSF11, SRSF3, SRSF7, SSH1, STIP1, SVIL, SYNCRIP, TAF15, TAF2, TAGLN2, TBC1D10B, TBCA, TCOF1, TCP1, TFG, TFRC, THRAP3, TJP1, TMOD3, TMPO, TMSB10, TMSB4X, TOP1, TOP2A, TOP2B, TPI1, TPM1, TPM4, TRIM21, TRIM28, TRPS1, TSLIG3A, TSR1, TUBA1A, TUBA1C, TUBA4B, TUBB, TUBB2A, TUBB2B, TUBB3, TUBB4A, TUBB4B, TUFM, UACA, UBA1, UBA52, UBAP2L, UBE2NL, UBTF, UCHL1, UPF1, UQCRC2, VCL, VCP, WBP11, XRCC5, XRCC6, YBX1, YBX3, YWHAB, YWHAE, YWHAH, YWHAQ, YWHAZ, ZCCHC17, ZNF593

Column: 41467_2021_22648_MOESM4_ESM.xlsx-MDM2vsIgG_T47D-gene
Caption: in a human-induced pluripotent stem cell (iPSC)-derived neuronal cell line (glutamatergic patterned induced neurons [GPiNs]**2**)  Supplementary Data 2
Genes (464): AARS1, ABCF1, ACAT1, ACTA1, ACTB, ACTBL2, ACTN4, ADIRF, AGR2, AHCY, AHNAK, ALDH18A1, ALDOA, ALYREF, ANXA1, ANXA2, ANXA5, APRT, ARF3, ARGLU1, ARHGDIA, ARID3B, ATAD3A, ATAD3B, ATIC, ATP1A2, ATP5F1A, ATP5F1B, ATP5F1C, ATP5PB, ATP5PO, ATXN2L, BASP1, BCLAF1, C1orf35, CALR, CAPRIN1, CAPZA1, CAPZA2, CAPZB, CAVIN1, CCT2, CCT3, CCT4, CCT5, CCT6A, CCT7, CCT8, CDV3, CFL1, CGNL1, CHD2, CIRBP, CKAP4, CKB, CLTC, COL11A1, CORO1B, CRIP2, CRMP1, CRYAB, CSE1L, CSPG4, CT45A6, CTSD, DARS1, DBN1, DCX, DDX1, DDX17, DDX21, DDX3X, DDX41, DDX5, DDX56, DDX6, DECR1, DHX15, DHX30, DHX9, DPYSL2, ECH1, EEF1A1, EEF1A2, EEF1D, EEF1G, EEF2, EFHD1, EFHD2, EIF2S1, EIF2S2, EIF2S3, EIF4A1, EIF4G1, EIF5A, EIF6, ELAVL1, ENO1, EPB41, EPB41L3, EPB41L5, EPRS1, ERH, ETFA, EWSR1, FAM120A, FAM133A, FARP1, FASN, FAU, FKBP4, FLII, FLNA, FMR1, FRG1, FTSJ3, FUBP1, FUBP3, FUS, FXR1, FXR2, G3BP1, G3BP2, GANAB, GAP43, GAPDH, GDI1, GJA1, GLUD1, GMPS, GNL3, GRN, GSTM3, GSTP1, H1-0, H1-10, H1-3, H1-5, H2AC20, H2AZ2, H2BC21, H3-3A, H4C1, HADHA, HADHB, HDGF, HMGA1, HMGA2, HMGB1, HNRNPA0, HNRNPA1, HNRNPA2B1, HNRNPA3, HNRNPC, HNRNPD, HNRNPDL, HNRNPH1, HNRNPH3, HNRNPK, HNRNPL, HNRNPM, HNRNPU, HNRNPUL1, HNRNPUL2, HSD17B10, HSP90AA1, HSP90AB1, HSP90B1, HSPA1B, HSPA4, HSPA5, HSPA8, HSPA9, HSPB1, HSPD1, HYOU1, IDH1, IDH2, IGF2BP1, IGF2BP2, IGF2BP3, ILF2, ILF3, IMMT, IMPDH2, INA, JPT1, KHDRBS1, KHSRP, KPNB1, KTN1, LARP1, LASP1, LDHA, LDHB, LLPH, LMNA, LMNB1, LRRC59, LRRFIP2, LUC7L, LUC7L2, LUC7L3, LUZP1, MACROH2A1, MAGED2, MAP1B, MAP2, MAP4, MAP7, MARCKS, MATR3, MDH2, MDM2, MGP, MOV10, MPRIP, MTHFD1, MTPN, MVP, MYH10, MYH14, MYH9, MYL12B, MYL6, MYL6B, MYO18A, MYO1C, MYO1D, NAP1L1, NAP1L4, NASP, NAT10, NEFL, NEFM, NES, NHERF1, NKAP, NKAPD1, NME2, NOL12, NONO, NOP16, NPM1, NUCLEOLIN, NUFIP2, P4HB, PA2G4, PABPC1, PABPC4, PAK2, PARK7, PARP1, PAWR, PCBP1, PCBP2, PDHB, PDIA3, PDIA4, PDIA6, PFKP, PFN1, PFN2, PGAM5, PGK1, PHB1, PHB2, PHF6, PHGDH, PHLDB1, PKM, PLCB2, PLCD3, PLIN3, POLDIP3, PPA1, PPIA, PPP1CA, PPP1R12A, PRDX1, PRDX2, PRKCSH, PRP4K, PRPF19, PRPH, PRRC2C, PRSS1, PSMC5, PSMC6, PSPC1, PTBP1, PUF60, PYGB, RAB14, RAB1B, RACK1, RAD23B, RAN, RBBP6, RBM14, RBM39, RBMX, RP9, RPL10, RPL10A, RPL11, RPL12, RPL13, RPL14, RPL15, RPL17, RPL18, RPL18A, RPL19, RPL21, RPL22, RPL22L1, RPL23, RPL23A, RPL24, RPL26, RPL27, RPL27A, RPL28, RPL3, RPL31, RPL34, RPL35, RPL36, RPL38, RPL4, RPL5, RPL6, RPL7, RPL7A, RPL8, RPL9, RPLP0, RPLP2, RPN2, RPS10, RPS11, RPS13, RPS14, RPS15, RPS15A, RPS16, RPS17, RPS18, RPS19, RPS2, RPS20, RPS23, RPS24, RPS25, RPS26, RPS27, RPS28, RPS3, RPS3A, RPS4X, RPS5, RPS6, RPS7, RPS8, RPS9, RPSA, RRBP1, RTCB, RTN4, RUVBL1, S100A6, SAFB, SATB1, SEPTIN7, SERBP1, SERPINH1, SET, SF3B3, SFPQ, SLC25A3, SLC25A6, SLIRP, SLX9, SNCG, SON, SPECC1L, SPTAN1, SPTBN1, SQOR, SRP14, SRRM1, SRRM2, SRSF1, SRSF11, SRSF3, SRSF7, SRSF9, SSH1, SSRP1, STIP1, SUPT16H, SVIL, SYNCRIP, TAF15, TAF2, TAGLN2, TBCA, TCOF1, TCP1, TFAM, TFG, TFRC, THRAP3, TJP1, TKT, TMOD3, TMPO, TMSB10, TMSB4X, TOP1, TOP2A, TOP2B, TPI1, TPM1, TPM4, TRIM21, TRIM28, TRPS1, TSLIG3A, TSR1, TUBA1A, TUBA1C, TUBA4B, TUBB, TUBB2B, TUBB3, TUBB4A, TUBB4B, TUFM, UACA, UBA1, UBA52, UBAP2L, UBE2NL, UBTF, UCHL1, UPF1, UQCRC1, UQCRC2, VCL, VCP, VRK1, XRCC5, XRCC6, YBX1, YBX3, YWHAB, YWHAE, YWHAH, YWHAQ, YWHAZ, ZCCHC17, ZNF593

Column: 41467_2021_22648_MOESM4_ESM.xlsx-MDM2_G401vsA375-gene
Caption: in a human-induced pluripotent stem cell (iPSC)-derived neuronal cell line (glutamatergic patterned induced neurons [GPiNs]**2**)  Supplementary Data 2
Genes (314): ABCF1, ACTB, ACTBL2, ACTN4, ALDH18A1, ALYREF, ANXA1, ARGLU1, ARID3B, ATAD3A, ATP5F1A, ATP5F1B, ATP5PO, ATXN2L, BASP1, BCLAF1, C1orf35, CAPRIN1, CAPZA1, CAPZA2, CAPZB, CFL1, CGNL1, CHD2, CKAP4, CKB, COL11A1, CRMP1, CRYAB, CSPG4, CT45A6, DAZAP1, DBN1, DCX, DDX1, DDX17, DDX41, DDX5, DDX56, DDX6, DECR1, DHX15, DHX30, DHX9, DPYSL2, EEF1A1, EFHD1, EFHD2, EIF2S2, EIF4A1, ELAVL1, ENO1, EPB41, EPB41L3, EPB41L5, ERH, EWSR1, FAM120A, FAM133A, FARP1, FAU, FLII, FLNA, FMR1, FRG1, FTSJ3, FUBP3, FUS, FXR1, FXR2, G3BP1, G3BP2, GAP43, GAPDH, GJA1, GLB1, GNL3, GSTP1, H1-0, H1-10, H1-3, H1-5, H2AZ2, H2BC21, H3-3A, H4C1, HADHA, HMGA2, HNRNPA0, HNRNPA1, HNRNPA2B1, HNRNPA3, HNRNPC, HNRNPD, HNRNPDL, HNRNPH1, HNRNPH3, HNRNPK, HNRNPL, HNRNPM, HNRNPU, HNRNPUL1, HNRNPUL2, HSP90AB1, HSP90B1, HSPA12A, HSPA1B, HSPA5, HSPA8, HSPA9, HSPB1, HSPD1, IGF2BP1, IGF2BP2, IGF2BP3, IGFBP5, ILF2, ILF3, IMMT, INA, KHDRBS1, KHSRP, LARP1, LMNA, LMNB1, LRRC59, LRRFIP2, LUC7L2, LUC7L3, LUZP1, MACROH2A1, MAP1B, MAP2, MAP6, MARCKS, MATR3, MDM2, MGP, MOV10, MPRIP, MVP, MYH10, MYH14, MYH9, MYL12B, MYL6, MYL6B, MYO18A, MYO1C, MYO1D, NAP1L1, NCBP1, NEFL, NEFM, NES, NKAP, NKAPD1, NONO, NOP16, NPM1, NUCLEOLIN, NUFIP2, P4HB, PABPC1, PABPC4, PARP1, PAWR, PCBP2, PFN1, PGAM5, PGK1, PHF6, PHLDB1, PKM, PLCB2, PLCD3, POLDIP3, PPIA, PPP1CA, PPP1R12A, PRDX1, PRP4K, PRPH, PRRC2A, PRRC2C, PRSS1, PSPC1, PTBP1, RAI14, RBM14, RBM39, RBMX, RP9, RPL10, RPL10A, RPL11, RPL12, RPL13, RPL14, RPL15, RPL17, RPL18, RPL18A, RPL19, RPL22, RPL23, RPL23A, RPL24, RPL26, RPL27, RPL27A, RPL3, RPL31, RPL34, RPL35, RPL38, RPL4, RPL5, RPL6, RPL7, RPL7A, RPL8, RPL9, RPLP0, RPLP2, RPS10, RPS11, RPS13, RPS14, RPS15, RPS15A, RPS16, RPS17, RPS18, RPS19, RPS2, RPS20, RPS23, RPS24, RPS25, RPS26, RPS27, RPS28, RPS3, RPS3A, RPS4X, RPS5, RPS6, RPS7, RPS8, RPS9, RPSA, RRBP1, RTCB, SAFB, SATB1, SERPINH1, SF3B3, SFPQ, SLC25A3, SLC25A6, SLX9, SON, SPECC1L, SPTAN1, SPTBN1, SRP14, SRRM1, SRRM2, SRSF1, SRSF3, SRSF9, SSH1, SSRP1, SUPT16H, SVIL, SYNCRIP, SYNM, TAF15, TAF2, TCOF1, TFG, THRAP3, TJP1, TMOD3, TMPO, TOP1, TOP2A, TOP2B, TPM1, TPM4, TRIM28, TRPS1, TSLIG3A, TSR1, TUBA1C, TUBB, TUBB3, TUBB4A, TUFM, UACA, UBAP2L, UBTF, UCHL1, UPF1, WBP11, XRCC6, YBX1, YBX3, YTHDF2, YWHAQ, YWHAZ, ZCCHC17, ZNF593
